Paper: PMC11352152
Source: Rummagene, which extracts columns of genes from supplementary tables. Genes are given as human symbols even where the study used another organism, and not in the table's order.

Column: biomolecules-14-00896.nxml-Table_2-Genes
Genes (7): C8G FRMD6 NEIL1 NOL4 SCARF2 SLC46A3 STAR
